Paper: PMC10688600
Gene lists read by software from the paper's tables and supplementary files (Rummagene). Names were converted to human gene symbols, whatever the organism studied; row order is not kept.

Column: v319.xml-Table_2-Gene_1_U
Genes (7): ELP5, PRR15, RPL9, PLPBP, ANKS6, RPL24, CDH5

Column: v319.xml-Table_2-Gene_2_V
Genes (9): ZNF883, RPL32, ANKS6, ASH2L, RPL9, CA12, DCN, TMEM256, FAM174A
